Source: Rummagene, which extracts columns of genes from supplementary tables. Genes are given as human symbols even where the study used another organism, and not in the table's order.

Genes (39): ABCC12, ADAMTS8, AHNAK, ANKRD30A, ANP32E, ATRX, BARD1, BCOR, BRCA1, CSPG4, DCHS2, DNAH10, ERBB3, EXT2, FAT1, FCGBP, GLI3, GPLD1, ITIH5, KDM6B, KMT2C, LATS2, MACF1, MAGEC1, MCM9, MXRA5, NACA, NCOA2, NUMA1, PER1, RABL6, ROS1, RRBP1, SCUBE2, SDHA, SEC16A, SLC25A5, TACC2, TNN
Column: Data_Sheet_2.docx-0-Name
Caption: adjuvant therapy, and time to recurrence and/or death were recorded and evaluated (Table 1, **Supplementary Table 1**)  Click here for additional data file

Genes (16): ATM, BAP1, CCND1, CDK4, ERBB3, HDGF, HMGA2, KIF14, MDM2, MSI1, NDUFB6, NF1, NUMA1, PTPA, RAN, YWHAE
Column: Data_Sheet_2.docx-5-cervix_vs_uterus_vs_ovary
Caption: adjuvant therapy, and time to recurrence and/or death were recorded and evaluated (Table 1, **Supplementary Table 1**)  Click here for additional data file

Genes (24): ADAM29, ATRNL1, CBX3, CIMIP7, CLCC1, CNTNAP2, DCAF6, DDX10, GZMA, KIAA1614, KMT2C, MED12L, NBEA, NDUFA13, ORC5, PCDH15, PRKAR1B, PSME4, PTPN14, PUS7, ROBO2, SMYD3, TLR5, TRB
Column: Data_Sheet_2.docx-7-Breakend_1_Gene_Name
Caption: adjuvant therapy, and time to recurrence and/or death were recorded and evaluated (Table 1, **Supplementary Table 1**)  Click here for additional data file

Genes (24): ADAMTS12, AGPAT3, AP3S1, CCDC32, CDH13, DMD, DNAH2, DNAJB6, FBXO25, GZMA, MAP2, MUC19, NRG2, PFKP, PTPN9, SHC3, SHISA5, SLC25A18, SRPX, STON2, USP20, YJU2B, ZNF254, ZNF83
Column: Data_Sheet_2.docx-7-Breakend_2_Gene_Name
Caption: adjuvant therapy, and time to recurrence and/or death were recorded and evaluated (Table 1, **Supplementary Table 1**)  Click here for additional data file

Genes (17): AHNAK, ANKRD30A, ANP32E, ATRX, BCOR, DCHS2, DNAH10, EXT2, FCGBP, GLI3, KDM6B, KMT2C, MAGEC1, MCM9, NCOA2, ROS1, SEC16A
Column: fonc-10-00538.nxml--Unnamed_0
Caption: were selected for protein analysis, including 11 previously reported to be overexpressed in MAS (**Table 2A**)  Frequently altered gene products of CNV confirmed by IHC examination in MASCases (No.)YWHAE*NUMA1*CCND1*KIF14*CDKN2ACDK4HMGA2BCL2*TERTMDM2RB1MYBL1TP53BAP1DICER1

Paper: PMC7174971
